Paper: PMC7900626
Gene lists read by software from the paper's tables and supplementary files (Rummagene). Names were converted to human gene symbols, whatever the organism studied; row order is not kept.

Column: Table2.docx-0-mRNA
Caption: Click here for additional data file
Genes (24): BTG2 BTK CA2 CAV1 CHAC1 CHORDC1 CREBRF DDAH1 DNAJB9 H2BC5 H3C2 MPLKIP MSRB3 MXD1 PEA15 RAB31 SESN2 SMAD5 SOCS1 UBE2E3 UBXN2B ZBTB46 ZC3H11A ZNF385A
